Paper: PMC11868133
Gene lists read by software from the paper's tables and supplementary files (Rummagene). Names were converted to human gene symbols, whatever the organism studied; row order is not kept.

Column: 417_2024_6659_MOESM1_ESM.docx-0-Supplementary_Table_1_Molecular_characteristics_of_included_patients_with_retinitis_pigmentosa_1
Genes (11): CLRN1, CRB1, EYS, IFT140, PHYH, POMGNT1, PRPF31, RHO, RPGR, SLC24A1, USH2A
